Gene lists read by software from the paper's tables and supplementary files (Rummagene). Names were converted to human gene symbols, whatever the organism studied; row order is not kept.

Genes (1838): HLA-DRA, KLK10, RAB11FIP1, KLF5, FAT4, CITED2, PCSK5, EMP3, CST6, CENPF, CXCL5, PLOD2, POSTN, HCLS1, MAP1A, P2RY6, TPSD1, CXCR6, ALPL, LY86, MNDA, IER2, FCER1A, RGS13, IRX2, CFH, ADGRL4, ABI3BP, SLPI, HDC, GADD45G, MAFB, LTBP2, VSNL1, TASL, NET1, TSC22D1, HGF, IL1RN, INHBA, NCKAP1L, EGR1, ICAM4, ATAD2, CYTIP, LRATD1, SUCNR1, HLA-DOA, GABRB2, SPINT1, RAMP1, OLFM2, MT1E, RCAN2, TGFBI, PRELP, LAMC2, CD72, DNER, LILRA4, EN1, SLC16A10, FOXS1, MARCO, PERP, SAT1, IL13RA2, CDH8, CD300A, GPX3, SELP, JCHAIN, PKMYT1, TIMP1, SOX7, TMEM100, SH3BP5, PRDM1, LGALS7B, MARCKSL1, ADGRF5, FSTL3, PLEK, PKHD1L1, VGLL3, SELENOM, CCL4L2, CHCHD6, OSR2, SNAI2, PNOC, CD36, GIMAP4, SLC12A2, COL3A1, PPP1R14B, SLC15A3, RAMP3, PLD4, LRRC25, CYP7B1, LILRB5, ELN, IGFL1, KCTD12, MMP2, RCN3, ICAM1, MT2A, LRP1, PODN, LYZ, OLFML2A, CD34, EPB41L3, CNFN, HLA-DQA1, ELF3, OTUD1, NEXN, MXD1, AREG, SLA, CMKLR1, HES2, H2AZ1, TAMALIN, RHOV, RUNX1, NFKBID, FN1, ADAMTS9, PRRX1, MET, CENPA, MAMDC2, DMXL2, TIGIT, TFRC, ZFP36, WNT2, CD2, SYT1, CXCL13, CSF2, ANXA1, EFNA1, EGR2, APCDD1, S100A6, KDR, SCG2, ACSL4, EGFL7, DAB2, PLVAP, ID3, SERPINB1, GAS1, RAB31, SMPD3, KLC3, HRK, CTSK, MYOCD, VSIG4, GZMB, XAF1, TBC1D4, RND3, HAS2, NPR3, GPR65, IL6, LAIR1, CITED1, PLP1, CSF2RB, GBP4, DSEL, CNN1, CRYAB, MYRIP, CCL8, TUBB4A, FCRLA, GLUL, FOXP3, CD9, CCNB2, NBL1, TYROBP, SELENOP, SERPINE2, CH25H, COL6A1, ID2, CYSRT1, FCGR3A, CLEC11A, KLK8, BCL6B, HLA-DQA2, PRKG1, ZNF750, CLCA2, TM4SF18, PRND, ENHO, ABCC9, NEURL1B, TNFRSF1B, POU2AF1, KRT86, KLF4, DUSP1, GADD45B, MSX1, HAVCR2, SPRY2, ANGPT2, ZNF503, PDGFA, PLS3, RCAN1, MRC2, SFRP4, DIRAS3, H1-2, ROBO4, CAVIN2, ITGA1, PLN, ALDH1A3, CCL18, NFKBIZ, MYBL2, CCL13, ABCA1, MT1H, CCL14, KCNN3, GUCY1B1, SFRP1, S100A11, HAMP, ERRFI1, LIPA, CCRL2, ICAM2, KIF14, LGI4, SLAMF7, POLR1F, PALM2AKAP2, DYSF, ANXA3, KIFC1, FIBIN, TMEM132B, NCOR2, CLIC2, CD300LG, DUSP5, GUCY1A2, SBSN, INHBB, ACAN, PI16, TNFRSF17, FAM162B, GAL, LGALS1, PDE5A, LST1, SLC7A2, PCDH7, ENG, CDCA5, CKB, SLAMF8, BCAM, MFAP5, KRT23, KIF11, HMCN1, NFKB1, NCAPG, TPSAB1, APOD, COXFA4L2, TSPAN10, ACTA2, SLIT2, CXCR4, TMEM213, DLGAP5, ANGPT1, GPR15LG, MYC, LPL, CXADR, EMILIN1, LOXL2, COL16A1, CLEC4A, PTTG1, FGFR1, CCNB1, FCGR2B, CLMP, CDCA3, ADGRE2, CCL21, PKP1, PAPSS2, SNX10, MS4A4A, TREM2, CD74, HSPB1, HCAR3, TENT5A, PHLDA2, ITGA6, S1PR1, SOX10, PYCARD, IL4I1, SLCO2B1, H2AC6, EPSTI1, UCP2, CMA1, DEFB1, BASP1, AKR1C1, RERGL, COL6A2, H3C2, LAMA2, TFPI, IL18, HSPA6, ESCO2, LRG1, TNFSF14, PPIF, RAB32, KNL1, FTL, C1orf162, CHN1, TNFAIP3, LILRB4, KIF2C, SLAMF9, SOSTDC1, MECOM, RASSF6, SLIT3, SFRP2, IL10, S100P, CD3G, EGR4, CCL26, FILIP1L, CDH5, NDC80, SLC43A2, HEY1, HLA-DRB1, AQP5, STC1, CTSG, ARHGDIB, LAD1, PLAC8, SERPINB7, OAS1, CFD, ID4, MYOM2, LSP1, CD40, SDS, PTPRE, C3, ATP6V0A4, NPTX2, CRIM1, DAPL1, ZBED2, KLK5, NCCRP1, CYBB, ZFAND2A, KRT18, MGST1, MAP3K7CL, CCL23, H3C4, PRG4, VWA1, NEBL, CCL4, SCGB1D2, SYNPO2, SLC28A3, MT1A, STAT1, APLN, IFIT1, PARM1, NID2, CORIN, HSPH1, ACKR1, ADH1B, CXCL1, TMIGD3, TMEM40, ZNF331, PHACTR1, CYB5D2, LYVE1, PCLO, IL1A, GNG8, RHCG, KCNE4, GDF10, CRCT1, ACKR3, NSG1, RAB25, GASK1B, FHL1, KRT6A, MUCL1, PDGFRB, TPPP3, SNORC, MMP19, GNA15, GPIHBP1, SELL, CTSL, COL5A2, DIAPH3, PTGES, S100A3, CLSPN, CD82, PRF1, MAL2, NMB, PDE3A, IQGAP2, KRT81, SAMHD1, ITGB8, TNXB, SERPINI1, SCGB2A2, CX3CL1, ANPEP, CEBPD, CENPE, CTHRC1, MB, ABCA8, GABRD, RHOD, TCIM, RASGEF1B, KRT1, FCGRT, COL1A2, GPR84, PTGFR, MYCT1, IL10RA, FAM13C, IRF4, EPAS1, HPGD, HERPUD1, CD1A, NES, RCN1, ANXA2, TINAGL1, GCSAML, OSMR, OTOA, SAA1, CD8A, TRAF1, SPRY1, FOLR2, XCL1, PDE4B, CAVIN1, JCAD, MMP11, SELE, DSG3, FHL5, TSPAN18, KIF4A, GSN, CD70, ALCAM, IFIT2, IGF2, CDH19, DES, COL18A1, CLU, TBX2, ACVRL1, CD248, FGFBP1, HSPA5, HMMR, SPIB, TLR2, SLCO2A1, WFDC2, CYP26B1, CTLA4, RSPO3, SPC25, PCDH12, KITLG, ITGA8, KIF15, PKIB, LCN6, CD7, ALKAL2, WDFY4, OGFRL1, CD177, ATP6V0D2, SERPINA3, VEPH1, CNN3, SCN3A, PI15, ADAMDEC1, ADAMTS4, SPI1, STOM, ALDH3A1, VWF, CLEC2B, SMC4, IL33, TP63, KRT14, H2AC14, ADAM15, NOTCH3, KLRB1, ASS1, ESM1, IFIT3, SDC1, HELLS, MMP12, C1S, KCNMA1, ANKRD22, LRRC15, PTPRZ1, IGFBP6, TNFSF10, MAST4, TFPI2, KRT6B, NPW, PMP22, GGT5, CXCL10, DIO2, NMU, TACSTD2, KLF6, TNFRSF6B, CADM1, RAI14, TUBA4A, CKAP2, XIRP1, KLF2, SRGN, TNFRSF13B, FYB1, COX7A1, PTGIS, RRM2, MS4A6A, MEOX1, CYYR1, EPCAM, CRIP2, PTX3, CLEC10A, CSTB, MATN2, MMP10, GDF6, PCDH9, FBXO32, CTSH, TSC22D3, PMP2, ADIRF, SRPX, CHMP1B, PALLD, DNAJB4, SEMA6A, EREG, GJB6, MS4A2, FBLN2, DMKN, CCL17, RGS1, SERPINA1, TIMP3, PRRX2, SOX18, CAPNS2, ACTB, C1QB, UNC5B, LAMP5, ENTPD1, CAV1, THY1, PREX2, ADCYAP1, FILIP1, EGFR, MFSD12, IL1R1, CALHM6, NHERF2, HLA-DPB1, CTSC, CCR7, CLEC5A, COL6A3, ARL4C, BMP8A, IL2, HEG1, MS4A1, IL7R, IL33R, AOC1, EGR3, MPZ, MMP13, TRIM29, IGFBP7, GAPT, RASSF4, MMP23B, STK17B, OMD, GAPDHS, TSPAN13, HLA-DMA, GZMH, RAB27B, COL12A1, NEDD4L, IFI30, CCDC68, MDM2, H3C7, MFAP2, REL, FCRL5, DNAJB1, HBEGF, PGM2L1, RGS5, PROC, GAS6, ANK2, PKP2, TYMS, HES5, IGFBP4, HLA-DOB, RBP7, THBS4, IGFBP5, PKP3, HSPA1B, APOLD1, IFI44L, MUSTN1, CSTA, NRP1, PXDN, MLANA, CLEC4E, H2AC11, ATF3, LIMS2, TCN1, PLA2G2A, TNFRSF18, SORBS2, SERPINB5, BMP2, CD48, PACSIN1, SPNS2, TREM1, XBP1, MIA, KLK11, S100A10, SLURP2, PRG2, CA12, SERPINH1, ATP13A3, DDR2, ARHGAP29, PFKFB4, SCIN, PTGER3, LRRN3, FAM20C, SLC40A1, KCNJ2, EBI3, APLNR, GBP5, FUCA1, CST3, PRSS23, AXL, DUSP2, SLC18A2, LIFR, NT5E, YPEL2, MAP3K8, MYO1B, NRN1, NRG1, TLR4, LCN2, FCGBP, RGS2, TNIP3, OLFML3, STAC2, CD200, COL10A1, TVP23A, CLIC3, DCT, LOX, NOTCH4, SOX17, FDCSP, DOC2B, S100A2, RARRES2, FOXM1, SLC7A11, CD68, S100A8, ACKR4, RBP1, IGSF21, HJURP, NKG7, BATF, LAMP3, H1-3, ASPM, SPRY4, ANGPTL7, ACSL1, FRMD6, IL24, TDO2, TNFSF9, SLC6A6, PAM, IL17A, BTG2, AQP3, MALL, ANTXR1, CFP, MMRN1, GLRX, CYBA, BHLHE40, ECRG4, KRT7, ALPK2, FBLIM1, FAM107B, ITGB4, TUBB2B, ITGAX, CD1C, CSF1R, RRAD, GZMA, CXCL9, S1PR3, FCGR1A, CD14, S100A9, PLPP3, SPOCK2, APOBEC3A, STMN1, GPR4, PELI1, CRTAM, PPBP, TRIM48, TM4SF1, LMCD1, STEAP2, BICC1, TCL1A, IL1R2, MMP9, MYL9, CEBPB, C7, G0S2, PLAT, GJB2, C11orf96, NPPC, MRGPRF, GLIPR2, SULF2, CREG1, IL1B, TWIST1, BIRC5, TPSB2, NUAK1, PCLAF, TPM4, FNDC1, HES1, CD84, BTNL9, TFF3, LPAR1, KLRD1, TIE1, SPINT2, CD163, BANK1, APOC2, LBH, PDGFRA, NCF1, SOD2, ADAMTS5, GLA, CXCL16, PSAP, NQO1, COL7A1, IFITM1, ADAMTS1, UBE2C, CCL20, CD1B, LRRC26, TP53AIP1, FLNB, SGO1, SERPINF1, PRC1, INSR, ALOX5AP, CTSS, FABP5, MT1G, CFI, CD79A, COL4A2, LDLR, EGLN3, PILRA, CYTL1, SMAD1, SNCG, CPA3, LGALS3, RTKN2, TMEM178A, KIF20A, PLXDC1, CADM3, FCER1G, RAMP2, CLEC9A, LAMB3, ITGA7, TNFRSF12A, CALCRL, FSCN1, SLC2A1, HES4, AIF1, SCRG1, LTA, BRCA2, GLYATL2, COMP, MFGE8, BAG3, RND1, CLEC14A, SEMA3C, SACK1D, CP, E2F1, SPTSSB, LMO7, VIM, TRIB1, C3AR1, HIGD1B, MPZL2, TNFRSF4, PAMR1, ARHGAP18, KRT16, ARC, CRLF1, BEX1, PTAFR, DUSP10, PLK1, SERPINE1, GPX2, LDLRAD4, CD83, TPM1, BCL2A1, MMP3, MXRA5, NEGR1, FCN1, CLSTN2, ANO3, TFAP2A, ACP5, S100A13, CKS2, SPRR2D, GZMM, VCAM1, NCKAP5, ADAMTS12, PBK, SPRR2E, EDNRA, IL22, PTN, CCND1, KLK7, MMRN2, RASD1, LAG3, PLAUR, HLA-DRB5, CILP, SPINK6, PROX1, MCAM, RGCC, CST7, IL23A, LILRB1, SLC24A5, PI3, TBX3, LIMCH1, THBS2, A2M, STAB2, NFKBIA, KYNU, SCG5, JSRP1, CTSZ, FPR1, KIF23, SSUH2, F2RL2, BCAT1, ERG, TTN, SLC8A1, TGM2, RNASE6, SERPINB9, BGN, DEPDC1, CRIP1, IRF7, SHANK3, IL20, ID1, TAGLN, HIF1A, HSPB3, KRT75, CIITA, BMPR2, FOXQ1, CDH6, RGS16, IRF6, FOSL1, MKI67, HLA-DMB, MCEMP1, ADM5, IGFBP3, CCDC80, PCDH18, LGALS7, PLTP, GZMK, TYR, SPTBN1, NRARP, GPNMB, FOSB, JUN, CHRDL1, GIMAP7, EGFLAM, CREB5, ESAM, CALD1, COL14A1, OASL, CLEC7A, AKAP12, CD53, HYAL2, NTRK2, H3C8, WARS1, GEM, TMEM45A, GPM6B, VGF, C2CD4B, NUSAP1, ITGAM, PLA2R1, COL4A1, GNG11, ADCY4, CAPN3, GPR143, UBE2T, TNC, ADAM12, NR4A1, PRPH, HS3ST2, LIF, TROAP, SLC7A8, GLIS3, RHOB, CD86, FXYD6, STX11, GPR34, IL21, C1R, DEPP1, KCNJ8, RORA, CXCR3, CCL22, SSTR2, IRF8, ACTG2, DSP, FHL2, H1-0, TNFAIP6, SIGLEC1, SEMA5A, LYN, JAM2, CD1E, F2RL3, TPD52L1, COL13A1, SEMA3G, ADA2, FLT3, ETV7, CCN4, CXCL8, TLL1, P2RY14, FXYD3, PDE4DIP, RAPGEF5, TNFRSF9, CCDC3, ALDH1A1, CSF3, PLPPR4, AEBP1, IL17F, VMO1, IRF1, BST2, PDPN, OSM, SYT8, FAM25A, SLC45A2, ADAMTS2, CXCL11, CPVL, CCL3L1, C2, PLCB4, DCD, GBP2, CKAP2L, TMEM158, JAG1, APOC1, CD52, PCP4, PCSK1, TSHZ2, STMN2, F3, RNASE1, SULF1, NR4A3, CA2, GM2A, CTSB, CCN2, TSPAN8, FSTL1, LAMB1, SYNGR2, CD27, COL8A1, NLRP3, TMSB4X, AVPR1A, EHF, IGSF3, MGP, KLRC1, TNFRSF10D, FGF2, STEAP1, FAM111B, C12orf75, RNF144B, SPON2, VEGFA, DNASE1L3, BAALC, FCN3, DST, IDO1, SGK1, DUSP6, CLDN5, MAL, TMEM119, TFCP2L1, CSF1, MCTP1, EDNRB, CPXM2, MFAP4, PLEKHG1, S100B, NCOA7, ITIH5, MT1M, FGF7, RGS3, ANLN, CKS1B, SLC32A1, TK1, GNG4, PODXL, PLCXD3, IL3RA, H1-4, TOX2, FABP4, S100A7A, ALOX5, PDLIM3, PLXNC1, CEP55, MMP7, ETS2, H2AC20, GBP1, CD37, LAMA4, F5, MARCKS, HLA-DPA1, H1-5, RUFY4, COL1A1, THBD, SFN, PRCP, PRAME, PDZK1IP1, H1-1, CCL2, CREM, SIGLEC6, AOX1, CREB3L1, EHD2, FMO1, CLDN3, CDKN1A, SLC39A14, KRTDAP, PDGFB, STEAP4, COL5A1, SPOCK1, CDH11, MYOF, NCF4, HPGDS, IGFL2, GADD45A, LILRB3, SCARA5, SERPINB13, COL27A1, SERPINB3, PRSS3, PDLIM4, ISG20, UBD, ANKRD37, TACR1, LYPD1, PIK3AP1, MEDAG, PPP1R14A, NREP, CD3E, HCST, CEACAM4, CHI3L1, IGLON5, PPIC, CCL3, OLFML2B, EFEMP1, GJA5, GLIPR1, CD24, IER5L, SULT2B1, CLEC3B, RIPK2, SUSD2, CDC20, SOX4, CCDC88A, DUSP4, ELK3, LAYN, ANGPTL4, ITGBL1, SCT, CCBE1, TNFSF4, HOPX, ITPKC, SEMA3B, CCL7, SLURP1, SLC16A3, FRZB, PLAC9, COL11A1, NFIB, ADAP2, EOMES, CTSD, LTB, SGIP1, ATF5, FGL2, TCF4, SOCS1, P2RY13, NEK2, UPP1, HTRA3, TUBB2A, KRT6C, VEGFC, COX4I2, CNKSR3, CGNL1, SPP1, JDP2, ECSCR, CLDN10, NEFL, FGFBP2, PTP4A3, IFI6, ASPN, EZR, ALDH2, OGN, DKK3, CORO1A, SPARCL1, TRPM1, HSPG2, AKR1B10, FMO3, JUP, NR4A2, CEMIP, KRT10, C1QA, OLR1, TNFSF13B, MXRA8, H2AC16, PECAM1, CRABP2, PIP, SDC2, AOAH, ZG16B, MITF, CHL1, FAM110D, TYRP1, IGSF6, C5orf46, F2R, ZNF683, MYH11, ADRA2A, ENPP2, CCN1, PENK, FGF5, CD4, LURAP1L, NTM, STAB1, NAMPT, ARL4D, SPINK5, EMILIN2, KRT15, NID1, TPX2, CLDN4, SEMA3A, SLC2A3, S100A14, HSPA1A, CDKN3, CD40LG, COL5A3, CD80, MT1X, SERPING1, NNMT, SLN, PGF, KRT8, S100A16, SEMA3F, CD63, AZGP1, IFITM3, TMPO, FLT1, CCR1, NPDC1, CCNA2, LILRB2, RASL12, SEMA5B, EMP2, ECM1, ITGA11, LY6D, FFAR2, RGS4, TNFAIP2, LRRC32, LTBP1, DNAAF1, GTSE1, LTF, CXCL2, ANGPTL1, CSF2RA, CDH1, MSR1, CD69, PALMD, HECW2, QPCT, VIPR2, TMEM47, NUPR1, CA4, GAPDH, RBM47, NGFR, TUBB3, NUF2, MAD2L1, HTRA1, LILRA5, SEMA4A, SOX2, FTH1, PCOLCE, GPRC5A, CXCL14, RNF152, TPM2, PMCH, CAMK2N1, ANO1, TRPC6, TEK, ACE, RERG, SPRR1B, IER3, KIT, SEMA6B, TTR, PHLDA1, RHEX, EFEMP2, S100A12, EDN1, SOCS3, ITGB2, SPARC, PNP, CRTAC1, SERPINB2, AOC3, CCL5, CSF3R, TFEC, THBS1, IFIH1, PAPPA, TXN, COL15A1, BCL11A, MME, PLAU, DDIT4, RIN2, PTPRC, FAM107A, COXFA4L3, APELA, DAPP1, SDC4, MYLK, TWIST2, FAM20A, MGLL, FCGR2A, SAA2, CDCA2, NDRG1, RSAD2, UACA, ECM2, EGFL6, GPR157, RAB20, F13A1, PTGS2, H4C3, KIF20B, DNAJC5B, COLEC12, SAMSN1, MATK, PTHLH, GPAT3, CDK1, LUM, DDIT3, RASGRP3, CCND2, CDH13, CYP1B1, ENPP1, SYNPO, PTPRB, ADGRL3, BDKRB2, DNAJA4, VSTM4, DLC1, SPINK2, STXBP1, GJA1, SSPN, COTL1, DKK2, ECE1, MMP14, PRSS12, ZEB1, ENPEP, CAPG, PLK2, KLRC2, AKR1C2, C1orf54, EMCN, LCP2, EDIL3, GREM1, B3GNT5, UCHL1, ADRB2, CCN3, PAGE5, F10, PCSK2, CPE, FXYD2, PLXDC2, PDK4, CCDC71L, CRISPLD2, FGD5, THSD7A, NLGN4X, IGFBP2, S100A4, FMOD, NR2F2, EBF1, IL32, C19orf33, CXCL6, BHLHE41, MMP1, GLT8D2, TNF, GNLY, GCNT2, GJA4, C1QC, CAVIN3, MDK, GPC3, LGALS2, KIR2DL4, GUCY1A1, CD8B, MASP1, SPINK1, IGF1, TMEM176B, FPR3, SNAI1, IL11, PHGDH, PLSCR4, IRAG1, SLC11A1, THEMIS2, CPM, BAMBI, DOCK9, CITED4, DSG1, HSPB6, ITM2A, FBLN1, FBLN5, CD93, TNFRSF13C, PADI2, SPHK1, CCDC102B, CTSW, LMOD1, DPT, ICOS, DLL4, FOS, TMEM176A, LOXL1, LGMN, HLA-DQB2, TNFAIP8, CDK2, FBN1, GK, WNT5A, ITGA5, DSC3, GABRP, CLEC4C, CPXM1, GATA2, ITGA4, FST, GSTP1, VCAN, AKR1C3, ATP1B1, CFB, HILPDA, PID1, KRT17, C5AR2, PTGS1, TCHH, PTGDS, ABL2, PLIN2, POU2F2, L1CAM, HSPB8, CCR6, RETN, LMO2, CASQ2, TM4SF19, RNASET2, PLA2G7, HMGB2, SOX9, IVL, TUBA1B, ISG15, DIPK2B, MAP1B, MS4A7, TNFSF13, CXCL12, BCAN, SLC16A6, S100A1, AURKB, DKK1, VASN, SOD3, WFDC1, DCN, AQP1, HLA-DQB1, NINJ1, ACTN1, CXCL3, AURKA, TNFSF15, LCP1, FAP, SPON1, NPNT, AP1S2, HCAR2, FMO2, SHD, PIM1, ARL15, KPNA2, TNFRSF11B, DEFB4A, CTNNAL1, NCF2, PEG10, CCL11, NEFM, RASL11A, KRTAP19-1, CYGB, HMGN2, JAML, HSPA2, LRTM3, CCL19, XCL2, ADAMTS6, COL4A4, PCDH17, FBP1, INSIG1, TOP2A, BIRC3, HSD11B1, KRT5, MT3, C5AR1, RHOU, JAG2, ISLR, LHFPL6, KRTAP13-2, NR2F1, ZCCHC12, PIK3R3, PMEPA1, KIAA0040, ANGPTL2, SERPINB4, MRC1, LBP, GDF15, OVOL1, AQP9, ZNF385D, CRYBG3, ARL5B, PTGER4, CD300E, GRN, TAGAP, PLCB1, CD3D, NOSTRIN, CD207, HCK, TXNIP, MPEG1, PTCRA, OLFM1, CYSLTR2, CRABP1, LDB2, LTC4S, LAPTM5, PMAIP1, HMOX1, LGALSL, STC2, DSE, GPR183, KRT19, CARD16, CALML5, MZB1, MX1, S100A7, PDLIM1, LAIR2, LYPD3, IL2RA, CYRIA, DERL3, SMOC2, ADM, CALML3, EFNB2, DSC2, RARRES1, PLD3, CLDN1, CCN5, APOE, SPRR2A, PLPP1, EMP1, CSRP2, PPP1R1B, IFI27, PFKFB3, IFNG, CDA, KLRC3, TSPAN7, CHI3L2, HAS1, GATA3, COL17A1, TYMP, CDCA8, C1QTNF1, PMEL, GIMAP6
Column: 41467_2023_43980_MOESM4_ESM.xlsx-Suppl_Fig_2-Supplementary_Figure_2b_2c
Caption: Source Data

Genes (14): PCDH7, PLP1, MITF, DCT, APOE, GPNMB, SAT1, JUN, ERBB3, GCNT2, SOX4, PMEL, TFAP2A, SEMA6A
Column: 41467_2023_43980_MOESM4_ESM.xlsx-Suppl_Fig_11-Supplementary_Figure_11a_b
Caption: Source Data

Genes (69): APOBEC3G, TYROBP, SLA, XCL2, FTL, ID2, AKR1C3, FCRL6, SPON2, IGFBP7, CCL5, ACTB, PRF1, DBI, METRNL, CTSC, LGALS1, KLRF1, C1orf21, ITGB1, ADGRG1, IFNG, PFN1, FGFBP2, KLRC3, MT2A, PLAC8, DSTN, S100A6, PLEK, CLIC3, CCL4, GZMA, MYBL1, GPR65, CLEC2B, MATK, CTSW, MAP3K8, HOPX, CST7, FCER1G, KLRK1, GNLY, LAIR2, S1PR5, NKG7, GSTP1, CCL4L2, CEBPB, DUSP2, NFIL3, TNFRSF1B, C12orf75, ADRB2, CD300A, KLRD1, ITGA4, PTGDS, FGL2, HAVCR2, CD63, CCL3, BHLHE40, ZEB2, GZMB, FCGR3A, GZMH, IFITM2
Column: 41467_2023_43980_MOESM4_ESM.xlsx-Suppl_Fig_12-Supplementary_Figure_12f_g
Caption: Source Data

Paper: PMC10709603 (part 3 of 3)
